Gene lists read by software from the paper's tables and supplementary files (Rummagene). Names were converted to human gene symbols, whatever the organism studied; row order is not kept.

Genes (9): AKT1 STRADA MTOR KPTN FLCN TBC1D7 RHEB PIK3CA PTEN
Column: 13023_2025_Article_3740.nxml-Table_1-Gene

Paper: PMC12107773
